Gene lists read by software from the paper's tables and supplementary files (Rummagene). Names were converted to human gene symbols, whatever the organism studied; row order is not kept.

Genes (34): TRIOBP, WHRN, MYO15A, LRTOMT, OTOF, PCDH15, PTPRQ, BSND, GPSM2, HGF, MSRB3, GRXCR1, OTOA, SERPINB6, MYO6, LOXHD1, USH1C, ILDR1, TPRN, STRC, MYO7A, COL11A2, CLDN14, RDX, SLC26A4, LHFPL5, MARVELD2, MYO3A, PJVK, SLC26A5, TECTA, GJB6, GJB2, ESPN
Column: v1.xml-Table_1-Locus_Name

Genes (35): MYO15A, ESPN, GPSM2, COL11A2, BSND, LHFPL5, PCDH15, WHRN, LRTOMT, RDX, OTOA, PTPRQ, TRIOBP, TMPRSS3, PDZD7, TECTA, ILDR1, STRC, MYO3A, MSRB3, MYO6, CDH23, MYO7A, SLC26A4, PJVK, USH1C, TMC1, ESRRB, HGF, GRXCR1, SERPINB6, TMIE, CLDN14, GIPC3, OTOF
Column: v1.xml-Table_1-Gene_Name

Paper: PMC3683827
